Paper: PMC3731555
Gene lists read by software from the paper's tables and supplementary files (Rummagene). Names were converted to human gene symbols, whatever the organism studied; row order is not kept.

Column: main.nxml--Gene_symbol
Caption: in ovaries of sewage sludge-exposed fetuses (CT, TC, and TT) relative to controls (CC) (**Table 4**)  Summary of exposure effects on fetal ovarian transcripts. See Fig. 3NOBOXCYP19A1CDC42EP5MKI67STARGDF9ESR1
Genes (20): AFP, AKR1B1, AKR7A2, ANXA1, DLD, DNASE1, FGB, GSTM1, GSTM3, HNRNPH1, HNRNPH3, HSF1, HSP90AA1, HSPA4L, IDH1, LMNA, MVP, PSMA4, SEPTIN11, VIM

Column: main.nxml--Significantly
Genes (9): BMP15, CDKN1B, CYP11A1, FOXL2, FST, GSN, INHBA, KIT, POU5F1

Column: main.nxml--Not_significantly_affected_by_exposures
Genes (12): AMH, BAX, BMP15, CDKN1B, CYP11A1, DDX4, ESR2, FOXL2, FSHR, FST, INHBA, PTEN

Column: main.nxml--Unnamed_3
Genes (7): CDC42EP5, CYP19A1, ESR1, GDF9, MKI67, NOBOX, STAR
